Paper: PMC12512846
Gene lists read by software from the paper's tables and supplementary files (Rummagene). Names were converted to human gene symbols, whatever the organism studied; row order is not kept.

Column: 12935_2025_4001_MOESM1_ESM.docx-1-Gene_Name
Genes (7): ZEB1 CENPI CLDN1 VIM SNAI1 KRT19 CDH1
